Paper: PMC13527897
Source: Rummagene, which extracts columns of genes from supplementary tables. Genes are given as human symbols even where the study used another organism, and not in the table's order.

Column: v1.xml-Table_1-Modifying_enzyme
Genes (8): TRIM38, TTLL6, AKT1, TBK1, HDAC3, TTLL4, RNF185, TRIM56
